Paper: PMC13508555
Source: Rummagene, which extracts columns of genes from supplementary tables. Genes are given as human symbols even where the study used another organism, and not in the table's order.

Column: 13059_2026_4157_MOESM2_ESM.docx-0-Protein
Genes (80): HTR7, ADORA2A, HTR1F, AVPR2, AVPR1B, GPR26, NPFFR2, GPR119, GPR78, DRD5, PTGER4, KISS1R, NMBR, ADRB1, PTGER3, GPR19, NPFFR1, GPR52, QRFPR, OXTR, NMUR1, NTSR2, GPR162, MC3R, GPR161, GPR63, CCKAR, HTR2C, ADRB2, GPR27, GPR21, ADRA1D, HTR2B, S1PR1, TRHR, NPSR1, PTGIR, NTSR1, ADRA1A, MCHR2, HTR4, PRLHR, LPAR3, CNR2, GPR39, AVPR1A, BRS3, OPN4, GRPR, CCKBR, HCRTR2, GPR22, HTR1D, HTR2A, HTR5A, GPR61, TAAR1, GPR85, HCRTR1, GPR176, HTR6, RXFP3, GPR88, GPR62, ADRB3, GHSR, ADRA1B, GPR45, GNRHR, PTGER2, PTGER1, GPR135, HTR1B, GPR173, ADORA1, S1PR5, FFAR4, DRD1, CNR1, HTR1E

Column: 13059_2026_4157_MOESM2_ESM.docx-1-Protein
Genes (78): NMUR1, MC3R, CNR2, CCKBR, HTR1B, FFAR4, ADRB3, HTR7, GPR27, HTR2A, PTGER3, CCKAR, GPR85, GPR176, S1PR1, HCRTR1, TRHR, GPR45, CNR1, PRLHR, ADORA1, HCRTR2, ADRA1D, OXTR, GPR21, RXFP3, HTR1F, GPR135, PTGER4, OPN4, HTR1E, PTGER2, AVPR2, HTR1D, GPR26, GPR173, LPAR3, ADRB2, HTR2C, DRD5, NTSR1, GPR39, GPR62, GRPR, AVPR1A, TAAR1, KISS1R, NPFFR1, NPFFR2, BRS3, GPR88, NPSR1, S1PR5, GHSR, ADRA1B, HTR2B, HTR5A, AVPR1B, HTR4, HTR6, DRD1, ADRA1A, NMBR, PTGIR, MCHR2, GPR52, NTSR2, PTGER1, GPR63, GPR61, QRFPR, GPR162, GPR78, GPR161, GNRHR, GPR119, ADORA2A, GPR19

Column: 13059_2026_4157_MOESM2_ESM.docx-2-Protein
Genes (310): DDX19B, PTGER3, CHD6, SMARCA5, DRD1, ABCG4, BCS1L, UCP3, ABCA4, ATAD2B, PTGIR, KATNAL2, QRFPR, SLC25A32, NPFFR1, GPR173, KATNA1, AFG3L2, HTR1E, ABCB8, GPR39, FNDC3A, GPR62, MYBPC3, MCHR2, ZRANB3, DRC11, PRLHR, HTR2B, GPR21, ABCF2, IGFN1, RFC1, ABCD4, DDX19A, ABCC1, DDX59, INO80, CHD7, FNDC5, UCP1, HTR4, TAAR1, WRN, OPN4, ATAD3A, DDX18, ABCC9, MC3R, AFG2B, WRNIP1, HTR1D, DDX46, NSF, ABCA1, CHD3, PSMC2, BLM, NMBR, DDX23, MYOM2, CHD8, ABCA5, EIF4A3, DDX6, SLC25A11, DDX41, RAD54L, DCC, ABCA2, DDX25, SLC25A4, ADORA2A, PTPRS, ABCD2, GNRHR, DDX17, RFC2, DICER1, SLC25A1, SLC25A6, GPR45, ABCA10, DDX52, PSMC3, SMARCA1, GPR26, PTGER2, LONP2, HTR6, YME1L1, MYOM1, DDX27, ABCA8, GPR161, AVPR1A, SLC25A31, ATAD3B, KATNAL1, CHD1L, RAD54L2, CFTR, HTR7, NTSR2, SLC25A36, ABCC8, IGDCC4, ABCB5, DDX54, DDX5, SDK2, RFC4, CHD2, NVL, PTGER4, LPAR3, SHPRH, S1PR1, TAP2, ERCC6L2, CHD9, DDX1, SMARCAD1, ABCB7, SUPV3L1, ABCB1, ABCA3, PTPRB, RAD54B, ADRA1B, PTPRD, GPR22, PSMC5, GPR63, EPHB2, ABCC4, PEX6, ATAD2, ABCF3, HCRTR1, VPS4B, TAP1, ERCC6L, ABCA12, RXFP3, PSMC1, DDX39A, VCP, SLC25A23, GHSR, FFAR4, DDX4, GPR176, SLC25A42, NPSR1, SLC25A33, ITGB4, GPR61, NCAM2, HTR1F, BRS3, ABCA7, OXTR, DDX49, PSMC6, ADORA1, SRCAP, RECQL5, SLC25A29, DDX24, BTAF1, NPFFR2, ABCC11, CNTN5, SPAST, ABCC6, HTR5A, RIGI, SLC25A10, PEX1, GPR27, SLC25A5, ABCG1, ABCB6, DDX47, GPR162, SLC25A21, SLC25A20, FNDC1, GPR19, ABCB10, SPG7, DDX50, DDX3Y, ABCC12, SLC25A38, GPR135, HELLS, ABCC10, CHD4, ABCA9, PRTG, DHX34, ERCC6, ABCD3, GPR52, ASCC3, CCKBR, DDX10, ABCB11, SMARCA2, GPR88, ADRB2, DDX39B, KISS1R, FIGNL2, FIGN, DDX51, ADRA1A, DRC11L, SLC25A16, ADRB1, PTGER1, ABCC5, GRPR, GPR119, MYBPHL, DDX3X, CHL1, CNR1, CNTN2, HTR1B, EIF4A1, PSMC4, NEO1, ATAD3C, IGDCC3, S1PR5, FANCM, NTSR1, DDX53, SMARCA4, SLC25A15, ABCC2, DDX42, HTR2C, VPS4A, RECQL4, TRIP13, ABCG5, EP400, DDX43, ADRA1D, ABCD1, TTN, DDX20, CCKAR, SLC25A18, SLC25A22, NRCAM, NMUR1, ADRB3, ROBO1, TEK, IFIH1, TTF2, ABCF1, CNTFR, SLC25A30, SLC25A19, TRHR, ABCC3, DDX28, ORC1, FIGNL1, SLC25A14, PTPRQ, ABCG2, SLC25A24, CHD1, HLTF, CNR2, ABCE1, FNDC3B, AVPR1B, DDX55, DSCAM, ABCB9, ABCG8, DDX21, AVPR2, DRD5, RFC5, SLC25A37, CHD5, TIE1, SLC25A27, LONP1, RECQL, GPR85, EIF4A2, AFG2A, SLC25A28, NFASC, GPR78, PTPRF, SMARCAL1, HTR2A, HCRTR2, ABCB4
